Source: Rummagene, which extracts columns of genes from supplementary tables. Genes are given as human symbols even where the study used another organism, and not in the table's order.

Genes (6): F3, F8, ATP5PF, F2, F5, F7
Column: v1.xml-Table_2-Filament

Paper: PMC6914369
